Paper: PMC4912626 (part 3 of 5)
Source: Rummagene, which extracts columns of genes from supplementary tables. Genes are given as human symbols even where the study used another organism, and not in the table's order.

Column: ncomms11903-s6.xlsx-Figure_S4-Unnamed_2
Caption: Supplementary Data 1List of all genesets used in this study to perform computational analyses
Genes (1846): PIGU, DLK1, SLC38A12, ITPKC, ANAPC4, IER5, SCAND1, RERE, EPS8L2, ERRFI1, SLC24A3, CIBAR1, ILK, PLPP2, ANKRD33B, MFSD6L, GNAI2, ATG16L2, PRKCH, XIAP, SYAP1, LRCH1, HM13, ITPRIP, STIMATE, AKTIP, GM2A, FHL2, DFFA, TAGLN2, AGRP, FHDC1, GNPDA2, ZBTB34, FAM120B, CSTB, STAP2, ACTR3, AP3M1, TMEM129, DCTN4, CAST, FARP2, ATXN10, PCBD1, GBP6, HTR1D, P4HA2, PAK2, SAMD4A, OCM, BRAP, CRIP2, ZCCHC2, ZBTB7C, MXD1, CDKL2, CSF1, PITX1, CTSZ, BDH1, FXR2, SCN1B, CHST11, NHSL1, USP29, CLDN7, DOT1L, KCNK6, WSCD2, AGO3, CLU, DOCK9, DVL3, NDUFB2, MIDN, PRR13, MAP3K2, PCYOX1, GTF2F1, SAT2, VRK2, CHMP4B, G6PC3, NTF4, ANO10, CLIC4, NUCB2, LONRF3, COL4A1, FLT3, HSPA4L, LTO1, NSMF, DAGLB, RAB3GAP2, TXNDC15, PEG3, MDM4, BDP1, ANKRD50, AP2M1, GALNT3, HOMER2, IL2RB, RELL2, UBE2J1, DEPDC5, WIPF2, SLC26A2, PAPSS2, ANKRD13A, CEP63, TMEM65, CLEC7A, APLF, PEX26, SLC8B1, TICAM1, USP25, SHC4, NUMA1, LYSMD1, ARHGEF6, DLGAP4, COL8A1, E2F6, SLC25A24, ARHGAP20, ZGPAT, BMP8A, POMGNT1, CHSY3, IL1RAP, SUOX, TMBIM6, MYH9, EMP3, PDZK1, ERMAP, ELMO3, AMFR, TMEM123, CLTB, SP3, SLC31A2, STARD13, TJP1, THAP11, ANTXR2, MAN1B1, FEM1B, TM9SF1, SBSN, NRCAM, ZFAND3, SACK1F, PTBP3, PIGM, TMEM204, CDC42BPB, MRPS7, TTBK2, RNF11, FAM174B, LY96, SMOC2, TMEM63B, RBBP7, DNAJB6, DNAJB2, L3MBTL3, SRPRB, PIGC, RIT1, BAHD1, TPM1, DDX17, SDC4, RNFT1, RHOG, SLFNL1, ARFGEF1, PPARD, PTPN11, ALPK1, VSX1, TMBIM4, PRR14, SEC11A, CD63, MFAP3L, ARL8A, WT1, LDLR, DCTN1, ARF3, PMP22, MAL, MCU, AGFG2, SPRR2G, CARD10, TNFSF9, B4GALT7, HSPA1B, SLC5A6, ITGB5, HNF1B, NT5C, SCNN1A, COQ10B, HIPK3, SLC25A23, PDRG1, PLA2G15, SLC25A10, OSBPL10, ATP6AP1, CTNS, SLC16A4, DAXX, PDCD4, PARVA, CSK, ZFAT, IRF2, CHST2, PRSS23, HSPB8, SETD7, PTOV1, DUSP8, DYNC1I2, PPARG, HSP90B1, LCP1, ENTPD1, EFHD2, VTCN1, CREG1, FCHSD1, SIN3B, MAFK, METTL9, ZNF319, UNC13D, POLDIP3, ATP13A3, PPP1R3G, TBC1D10A, JAG2, DRAP1, ACP2, MOSPD1, CTSL, BAG3, RRAGC, SLC16A1, FLVCR2, CCL25, KLHL28, RUNX1, PHACTR4, BIN1, CCDC120, RBMS2, DYSF, ST3GAL1, ANO5, WDFY3, BEST3, ACTA1, ETV6, UBA5, LIMA1, YIPF1, PTPN4, ANXA4, JPH2, POLR3D, FBXO27, MYBL1, MRTFA, HECTD1, AFMID, SUPT5H, AGO2, RHOC, MMD, RNF216, PSMD2, PRKCE, SLC7A8, EMC9, ANKRD1, IL17RA, GREM2, KLK1, SLK, SDR42E1, PLEKHA3, SMAD2, NRTN, STK24, PAQR7, PHACTR1, ARIH1, TAF10, ATP6V1F, SERINC2, DNAJC1, SENP7, ZBTB10, GAS2L1, IFT25, SOX8, PRKCD, ESD, INPP4A, ERN1, RAMP1, NCOA2, WWC2, BMP1, TRAPPC3, CBX4, CNKSR1, IRGQ, SLC35C1, BEND6, USP43, ST3GAL5, PRPF8, POLN, CTPS1, CHST1, SLC30A4, STK39, RHOB, PAFAH1B1, SLC38A4, SRR, EIF3G, FMN1, SLC37A4, SLC35E3, SLC39A1, TDRD7, COMP, PDXDC1, RIN3, ZDHHC9, WIPF3, PHLDB1, HFM1, GBP2, CCDC80, ARHGAP8, SLC25A4, GCNT1, AMOT, PURB, GPS1, PDIA3, ROMO1, IRAK2, OBSL1, PHLDB2, PIK3C2A, CD44, CSGALNACT1, MGLL, SHISA4, DMKN, SSH2, COTL1, BTD, SNX25, PDGFB, HOXA1, CDH24, CEP95, ACAT1, RB1CC1, JAZF1, HP1BP3, ELK1, DNAJC5, USP15, ROCK2, ADCY7, CAMSAP1, TMOD1, LZTR1, NRIP1, SDCBP, LHX2, SLC22A3, P4HA1, RD3, CCDC50, TXNL1, SLC44A2, WNT7A, VPS26C, MED4, HMOX1, AAK1, CMTM3, AEBP1, CHRDL2, KRT18, SLC2A1, ARL4C, RAB12, HOXB4, S100A5, SMARCA2, LZTS2, CDKN2B, CAPN7, SGMS2, TIRAP, MAEA, OLR1, AP1G2, RABGEF1, ZUP1, PPM1D, AKAP13, MFN1, USP48, PDK2, FOXS1, ASL, MAD2L1BP, TMEM106B, MBP, EEA1, LYSMD2, KMT5A, EHBP1, CRB3, ZYX, IRX2, TJP3, DAAM1, MPC2, CMPK2, BICD2, VGLL4, SLC39A6, OSBPL3, PLAUR, SFT2D1, AGO4, ACTA2, LAMA4, TRPV2, RND2, ACER3, MYCBPAP, TGFA, TPM4, LRP8, LASP1, LHFPL1, ITPRID2, ETHE1, LYPD6, MFHAS1, FUT8, ADA, GPSM1, SCAMP2, ATF7, NUDC, RNF215, DLX4, PACSIN2, LONP2, CLINT1, SNX4, FAM13B, KCNS3, SVEP1, POSTN, ACOX1, CYTH3, PAQR4, NAPA, NUDT16, SLC12A4, CPEB4, SMPD1, ACTN1, ADAM8, LYPLA2, MLLT1, DYRK2, LATS2, TRAPPC5, SNX14, WNT2B, ASAH2, TRPM6, LRRC8A, PRKCA, EPS15, PIGK, B3GNT8, CD28, MEIS3, PTCD1, VASH2, STX17, EHBP1L1, RASSF7, GRPEL2, VPS33A, REPS1, NPAT, CCT2, NCK1, TMED4, ATF5, TMEM14C, STX4, HPGD, CASD1, TRAK2, RASSF6, TET3, PTPN14, MAOA, PNMA1, ATG7, TPI1, PPP1R13L, E2F8, DUSP10, MRPS34, KRTCAP3, SERF2, PRKD2, CCDC97, RNF103, AGPAT3, ZDHHC14, GPKOW, IFIH1, ARHGEF17, ZXDB, RASA2, GAP43, PDCD6IP, KCTD9, ZSCAN29, DNM2, HSF1, PLOD3, SRP14, ADCK2, HECA, LGR5, NCOA6, MAPRE3, TTLL5, DGCR2, ABCB9, DBNDD2, RXRA, TMEM9B, DLD, LDAF1, ILKAP, RYK, HACD3, PDCL3, BCL2L1, ATG3, TXNRD1, SETD2, CALD1, MYO1E, MAP3K1, SURF1, RELA, PSME1, SLC28A2, PIEZO1, COBLL1, SH3TC1, ZCCHC13, PHRF1, SLC37A2, AMMECR1L, KLHL30, B4GALT3, RETREG2, ATG2A, BST1, LGALS3, TNK1, TMEM127, AGL, CERS5, CCDC69, PIK3CA, RAP2C, SLCO2A1, BAG2, MRPL14, CHCHD1, DPP8, RILPL2, ST3GAL2, CDIPT, PTK2B, EXO5, MTIF3, MGAT4B, CERT1, IFNAR2, LHFPL6, BHLHE40, HS3ST1, LRFN4, CFL2, PLXNA2, SNX33, TGFBRAP1, AKAP5, SMPDL3A, GNAS, SLC4A1AP, MKNK2, NDC1, DUSP11, PTPRS, SVOP, CDC16, GTF2B, PTPMT1, NUDT7, CMTM4, OSBPL8, ARHGAP29, FBXO32, PARD6G, FABP3, APH1B, MARCO, TMEM109, BATF3, TBC1D16, NENF, ANKRD45, SERPIND1, RASA1, CACNA1G, PRDM4, RNF114, CRLF1, DNAJB1, SOAT1, IL13RA1, SPRYD3, CAB39, CCDC71, EHD2, METRNL, MPP7, DAZAP2, CD164, GPC1, CHST13, KRT82, PNRC1, TMPRSS6, MGAT2, PLCL2, WAPL, LRRCC1, TUBA8, MGAT1, UNC50, RNH1, CBL, CDA, LHFPL2, ISCA1, MLXIP, MGAT4A, KLHL29, CNN3, SLC5A3, PRSS16, PLEKHO1, LRP10, TMEM62, LAS1L, ZKSCAN1, PIGZ, TTBK1, SRGAP2, GGPS1, BACE2, SLC46A1, GRAMD1B, LHX5, ESRRA, HLX, LRRC8E, PDLIM1, TMEM184A, AMOTL2, ID1, MXRA8, PODN, CPZ, FAS, HEPACAM, DUSP22, BTBD9, S100A11, ATP6V0E1, MTF1, HPSE, TBC1D8B, ZDHHC8, PIP5K1A, MARVELD3, PIBF1, UBE2J2, AKT1, RTN1, F3, CPD, PLXNA4, ARAP2, PTGER3, NAB1, ZBTB33, CDK5, PPP1R3D, CYP2R1, PSMD4, TNNC1, SEMA6A, DOK4, LGALS8, UXS1, HYAL2, TMED2, IDH3B, LSP1, KDSR, QPCTL, SHROOM1, CPAP, DPY19L4, EFNA5, NBL1, LNX2, GLA, GMDS, SURF4, ARL10, AQP9, BACE1, GPAT4, ADRA2B, TACC2, USP2, TBC1D2B, GRAMD1C, NOTCH2, TIFA, HIVEP2, ID3, PDE6D, PPFIBP2, RAVER2, ATOH8, TMEM218, RNASEL, RFLNB, SLC35E4, KREMEN1, TCTA, BTBD1, STXBP2, GKAP1, OSMR, CREB3L4, CAVIN1, PAN3, CPLX3, BMPR2, TRIM25, CSF1R, FAM151A, PYGL, UBC, CDCP1, CTNND1, LIMK2, GLT8D1, NPNT, SRC, FXYD3, SEMA4D, CAPN1, SACK1B, HDHD2, LIF, TIMP2, MINK1, ARRDC1, NXPE4, STX11, SOWAHC, SLC37A1, CPNE7, GNAZ, SH3BP5, CGN, UCHL3, GPR137B, F2RL1, ATPSCKMT, TCIRG1, BMP6, NUDT18, ANAPC1, NTS, FBRS, TOLLIP, DERL1, APH1A, LIMD1, BIRC3, MAFB, SGPP1, BLCAP, MPP1, PLA2R1, WWP1, VCPIP1, GAK, ANKRD52, ARHGEF16, PLEKHG2, SH3GLB1, TREX1, IPPK, TRADD, IPO4, IQSEC1, TMED3, EPS8L3, LETM2, DNASE1L1, TMCC1, SNX1, MTCH1, GRAMD4, ARHGAP18, MFSD1, B3GNT4, NPC1, CCT4, RPS6KA4, HMBOX1, DEDD2, BCL9L, CAP1, CMTM8, TTL, SNX13, USP31, TLE3, SCARF2, ENTPD7, ELOVL1, SOX9, SPECC1, PRRG2, SLC22A15, FHL3, GRAP, SLC25A29, PHKA1, AFAP1L2, SEMA3E, APPL1, ITGAV, TPCN1, RNF144B, TNFRSF10B, RASGEF1B, ACADL, RANBP2, USP6NL, NWD1, PODXL, BEND7, FZD6, CRLF2, FBXO4, TGIF2, FKBP2, CRTC2, GABARAPL1, IP6K1, TNF, ALG5, TPM2, PLCG2, SGCB, TGFBR3, MYL6, MSRB3, IGFBP6, COL4A2, CDC42EP1, FNDC3B, CLK3, GALE, BAIAP2L1, UBE2O, RNF19A, BHLHE41, STX2, PWWP3B, EXPH5, CCL2, ADK, ELF2, NIPA2, LGALS1, KIF21A, RHOD, DNMT1, CCDC33, RDH11, PRG4, MED12L, UBQLN1, RNF208, CTBS, AQP3, EHHADH, GRK4, DLK2, ADM, FBXL5, DSP, CLIC1, PCGF5, RAB10, SLC35A5, IRS2, PPP1R13B, PERP, SENP2, PALM2AKAP2, FERMT2, RAB11FIP4, PTK2, SLC35A2, MSL3, LRRC41, GJB2, MAP3K11, STX18, MAN1C1, PHC3, ZHX3, SLC9A1, PXDN, FAABTP, ADGRG3, UBE2Q2, HERPUD2, ATXN1, SLC38A1, ZCCHC14, PDE10A, ADGRG1, CSRP1, PTX3, TMED5, CHST5, MTFR1L, CLN5, PRDM2, SNF8, HPS3, C1QL2, SMC5, PHLDA3, TRAPPC10, GSN, CIC, ANKRD13C, KRT19, ACBD3, PIGP, FHIP1B, ATP6V0A2, SH3RF2, RNF214, LTV1, RGMA, PPARGC1B, MLKL, ADH1A, KRT8, ZPBP, PI16, LMBRD2, HIF1A, CHST14, ZFAND2A, SH3BGR, RDH10, NOX4, CABLES1, OSBPL7, CD9, ACTB, MRPL3, SDCCAG8, CLSTN2, PPFIBP1, OSTF1, MED13, LYN, TMEM33, ATAD2B, RALGDS, UGP2, SYNJ1, SACK1G, RNF13, SYNGR2, ITPRIPL2, IRX3, TEC, RRBP1, SERPINE2, DAP, RBM38, B3GNT2, RNF217, FRK, COMMD2, ZMIZ1, RAB32, KBTBD2, RGL1, SNX6, NKIRAS1, IL17RC, VDR, FLNC, CHRNA2, GSAP, HIC2, CRIM1, SLC36A4, ATP5MG, NEK6, MTMR4, LIPG, CDH1, PDGFRA, RGP1, CDC42BPG, ST7, LRRC3, SHOC2, DENND5A, DUSP5, ITGB1, PPT1, PCDH12, BLOC1S5, SENP5, GPR146, KCTD17, ITPKB, GNG12, RALBP1, RSAD2, WDR91, RALGPS1, ADAM10, HUWE1, SH2B2, FAM149A, TRIP6, USP49, SNX7, MFN2, PSEN1, SLC16A13, AP1S3, MBNL2, INPP5F, SMCHD1, CD99L2, CDADC1, AIFM1, COX5B, TNFAIP8, PKP2, ERP27, CYTH1, DHRSX, GLMN, SLC35F5, BTBD7, RC3H2, LRP5, PI4KB, TRIB1, RAB11A, TGM2, SLC28A3, GATA2, CPTP, XYLB, EGFR, PRDM6, CLK4, DHRS4, TMEM41A, RTN4R, ABCA3, CPNE8, DPF3, EPN3, SSH3, SOST, FMNL1, TNFSF15, NDUFV2, GABRD, RPAIN, IKBKE, JUND, NAGPA, PEX5L, SPINT1, LACTB, CAV2, BBX, TNFAIP1, VPS37B, GOLGA1, PDLIM2, LRRC8B, UBE2E2, PPL, STAMBP, VPS13C, P4HB, CRYAB, CHMP2B, CAV1, VGLL3, DLG5, PRLR, FUCA2, TOR2A, ZWINT, SARAF, RNF43, LRRN4CL, RHBDF1, CCM2, GLIS1, FOXJ2, ANKRD44, PRMT2, MYO1D, CORO2A, GPR50, MTMR1, SLC22A23, FARP1, ETS1, LXN, SYVN1, HTATIP2, ST7L, FLII, MSN, PITPNM1, SVBP, NFKB2, CAPN2, HPS5, PRICKLE3, ZXDC, CR1L, APPBP2, ZFAND4, ARHGAP27, SPTY2D1, SEC62, JMY, SEC24B, SLC22A1, RFK, ATP6V1G1, TFRC, SORBS1, GNAI3, PRICKLE1, SLC39A7, SLC39A5, KIRREL1, LYPD2, ARHGAP1, PLK3, SH3TC2, MCOLN1, OTULINL, FOXF2, S100A6, TAPBP, LPP, TBK1, HIF3A, LTF, OVOL2, DIRAS2, TMEM128, SPSB2, DTNBP1, HYAL1, DENND2B, COL12A1, TAP1, ACVRL1, IL2RG, USP47, TNS4, GDF9, CIB2, APBB1, MYH10, HSPB2, WDR26, NPPB, CASP8, COL5A1, FGD6, SLC67A1, CUL3, CUX1, CEP112, NPDC1, VGF, DUSP9, TOP1MT, ARHGAP6, FOXL2, DUOXA2, FIP1L1, MASP1, ADAM19, DMRT2, ATG4A, IRF6, TMEM140, EXOC5, TAOK3, PAPSS1, ASB13, GNG5, CNN2, BAZ1A, ARHGAP22, ZBTB22, PDCD6, LMAN1L, PIAS1, KALRN, KLF6, OSBP2, PLCB2, LRRC14, RTP4, SCAP, ACSL3, LOXL4, FYRD1, MFSD11, CERS2, FADS3, BMPR1A, ACTR10, CASKIN2, FASLG, IRX5, SLC38A6, MET, STAM2, KCTD21, MAPKAPK2, SLC25A43, SLC67A2, RELL1, PCDH18, TMEM102, HOOK3, INSR, RC3H1, AHCYL1, CLIP2, ARF5, BAP1, MLEC, CCDC92, CTDSPL, NPAS4, UBE3A, PTPRA, BANP, TNS2, ERGIC2, MICAL2, SH2D3C, IL10RB, ARL8B, TMEM116, MAP3K5, MARK3, GLI3, SH3RF1, RBMS3, SLC35B3, OSGIN1, ADAMTS15, POLD4, PCSK7, MRPS6, PCSK1N, MYO1H, TOMM70, MAGI3, ARFGAP3, ZIC1, MEGF9, QSOX1, SDSL, EVA1B, EME2, IFNA1, MBNL3, E2F7, ING2, GADD45G, PBRM1, TMEM120A, PEDS1, CTTNBP2NL, BST2, IGF2, LPGAT1, COL16A1, RAB43, CXCR4, KLHDC1, CD248, PTPRM, GBP1, AGAP3, PDGFA, MEN1, ARID3A, DDR1, FKBP15, HSPA1A, TMBIM1, ANXA7, EIF4E3, HMGXB3, DSTN, CD274, KPNA6, RAPGEF2, MAST2, RARRES1, ARPC1B, SACK1H, PSTPIP2, PCDH1, CCNE2, SNX3, LMF2, GBP3, INPPL1, JAK2, AMMECR1, GLRX5, RMDN2, MAP4K2, SIRT2, LSR, JADE3, ST14, KANK1, MSX2, RASL10A, RBMY1A1, PIP5K1B, AGPAT4, SP6, NNAT, BCAR1, ANO6, MARK1, PRAMEF12, SCYL1, TRPC4AP, LITAF, ELAC1, GAS7, TACSTD2, VAMP8, WNT9A, NDEL1, LGALS9, CARD14, LRRC8C, SIDT2, S100A14, OAF, PATJ, LMAN2L, ACP5, UBB, TBX15, RCOR1, OTUD5, TXNRD2, RARRES2, ZNF276, TEAD3, ANXA1, ARL6IP4, DYNC1LI2, C1QTNF6, ARHGAP10, ZDHHC3, CMKLR2, TOB2, DPYSL2, PLAU, ERI1, RAB35, GNB2, CDC42EP2, SLC10A3, MICU2, TSEN34, SNX9, DACT1, CHST8, PITX2, SH3PXD2A, HSPG2, FMO5, NSUN3, COL23A1, PLXND1, ANKIB1, GATA3, USP40, PALM, ARHGEF5, ETFDH, ANKRD17, HSD11B2, MEGF6, IFNAR1, TRRAP, ITGA11, TUBB6, ZC3H7A, ENTPD5, PAF1, NCK2, EDEM1, SLC6A8, RASL11B, MYD88, PPP2R5E, NDRG1, SYP, RRM2B, PLXNA1, ARPC3, IMPACT, ANKFY1, MIB1, FOSL2, KLHL42, TAPT1, DOCK8, RAB3IP, ANXA3, RAC1, ENPP5, ANXA2, DKKL1, RNF128, ETV3, TAGLN, EMX2, FAM131A, LLGL2, CAVIN3, CASC3, NAXD, IGFBP4, ARAP3, DUSP14, USP32, RAP1B, SSH1, MTHFSD, CSDE1, CAMK2D, SLC25A51, B2M, SERINC1, DLX2, ZDHHC7, UBE2H, FAM174A, SCNN1G, ANXA5, PREX2, DLG3, SPAG9, ENPP1, SLC15A2, ASS1, COMTD1, TTLL10, UBE2E1, HCLS1, REPS2, SLC23A3, APP, FGD3, TENT2, SEMA3F, PLXNB1, PHF14, CATSPER2, ERP29, SRI, NINJ1, AFAP1L1, CEP170, SELENON, SLC9A7, CAMLG, MEIS1, RASSF4, HBEGF, SSR4, PIGG, ELF1, DHRS13, DCN, MMAA, CXCL16, MAPK8IP3, PCED1B, VAX1, SLC1A5, ERLIN1, ZC3H12C, GLIPR1, NRK, WDR81, INVS, HNRNPUL2, FHIP2B, GNA11, CORO1B, RAD9A, RCAN1, TMCC3, SLC5A8, ATP11A, GFRA3, DNAJB14, SCARB2, COG1, NAGA, TCF20, ZBTB6, FXR1, CLPTM1L, BSG, USP27X, TMEM11, TSG101, KDELR1, KLK4, LGALS7, EHD1, PLPBP, NPR2, TRIOBP, TMEM106A, MXD4, SCT, PRSS12, UGCG, EIF3L, MAP4K5, SPIN1, CYB5D2, CDKN2AIP, S100A13, RETREG3, ACTG1, CCDC122, DSC2, PTPN21, PSMD3, MARVELD2, RTF1, SPRR2E, CD82, MAP3K8, CLDN23, SNAPC1, TTYH2, FURIN, PSME3, KRT7, UBE2G2, CACNB3, MBD2, TRIM15, IFI35, WBP4, NKTR, MTMR6, SMOC1, CC2D1A, IFFO2, LRRC42, CLIP1, BTG2, RFLNA, GOLGA3, ABCA5, TMED10, PKDCC, EMC3, TOR1AIP1, EZR, SAMD14, PLEKHM2, RNF139, OFD1, SGSH, IFI30, SIRT4, NEDD9, REEP5, CREB3, BTBD16, KLK6, FHIP1A, GPN3, LMOD1, TRIO, EFNB1, GNS, OPTN, ALAS2, ZFR2, CLN8, TMEM87B, SLC6A4, CYP17A1, SDC1, SLC30A7, SERPINE1, CGRRF1, GBE1, KCNQ1, FBXO46, TLCD3A, SMARCD2, HPS6, SHB, RBM20, RBMS1, C1QTNF12, NAGK, PSME2, TPST2, CRTC3, VAV2, DNTTIP2, SERPINH1, HTT, ERO1A, CPEB2, DCUN1D1, FILIP1L, RB1, OSBPL5, FAF1, SEC22A, RALB, ASAP1, DVL1, TMEM37, PDE4DIP, CTBP1, PPP1R21, REC8, PLAC8, MTARC1, MED17, CASKIN1, SCYL2, FLT1, JAK1, FAM107B, DMRTC1B, FBXW11, COMMD7, DOLK, ITGB3, PIK3CB, SLC9A6, CCDC93, SGCE, KLHL22, MBD1, ATG4D, CD109, DNASE1L3, NDST2, SLC4A2, CCDC86, PPP1R3F, TRERF1, TULP4, TEKTL1, ARF4, LZIC, SEC61A1, NSMAF, ABHD5, CDKN1C, RAB13, STRA6, ARHGAP21, HRC, PSMB11, PTGR2, TBC1D2, AK5, SYNE1, BNIP2, MVP, FICD, HCFC2, TMC4, YAF2, SLC1A7, HGSNAT, HEG1, STON1, VCL, FLNB, MICU1, SEC24A, FLOT1, SPART, VASN, ACP3, SEMA3C, TIMP3, LETMD1, NDST4, POGK, ARPC2, TAX1BP3, TMEM164, GRHL2, AP2B1, AURKAIP1, FEZ2, BCOR, ITPK1, SLC22A5, TCAP, TTPAL, NMNAT1, MICALL2, NIN, STK10, NR2F2, RAB33B, RGS16, LMNA, VWA5B2, CLTA, WNT4, WDR1, SNAP29, EIF2AK2, STK11, LIPA, G3BP2, GRB7, HIC1, NR6A1, TXNDC11, CLN3, MEF2A, GMIP, GRIP1, CASP4, AHCTF1, STXBP5

Column: ncomms11903-s6.xlsx-Figure_S4-Unnamed_3
Caption: Supplementary Data 1List of all genesets used in this study to perform computational analyses
Genes (1831): TSPYL4, PTS, RPL15, PDE10A, ATG4C, FOXG1, ACAT1, HOMER2, TMA7, PHIP, RPL37A, CLK3, ARFRP1, FLNB, KLHL26, PEX5L, LCLAT1, PDIK1L, WBP1, MLYCD, H2AC6, VPS37B, NR2F1, SFRP2, PAPPA, CYTH3, CDH11, HNRNPA0, MAPK11, MACROD2, PTPRZ1, EYA4, ZFHX4, YKT6, CDC42SE2, NCBP2, MSI2, SHH, RNF19A, CLCC1, SLC25A27, TTC3, DGKK, APPBP2, KLC2, HSPA4L, SEMA3C, ZWINT, HOXB8, PFDN5, RWDD1, MAP2K6, MFHAS1, RGMA, CHGB, SH2B2, TMEM43, CX3CL1, USP30, MSS51, AIDA, FGF12, CCL25, TNFAIP1, PRMT2, ATG10, RNF157, C12orf57, VEGFA, PCDHB15, AMIGO1, TMCC2, TM2D1, COL4A5, ZNF319, MSL3, AMIGO3, KANK1, PKNOX2, CACNG4, ARMCX3, VAPB, SLBP, WARS2, COMMD6, NEK9, PPP1R9B, MYT1, MAPK8IP1, INSL6, YJEFN3, MEGF9, RNF13, SNRK, CAMLG, IVNS1ABP, DTX4, EXOC3, AGER, ACAT2, ADAMTS7, SCAND1, USP40, CACNA1G, METRN, NDUFB11, NUDCD2, LRRN3, SLC35B2, CXCR4, COG5, NOVA2, PRRG3, PRDX2, SDC3, MAN2B2, PDGFRA, PKIG, CIZ1, RNF24, GUF1, PRKAR2B, HHAT, NFIA, PTPRM, SERINC3, BRDT, TMEM167A, ELAVL4, LYRM2, ORAI2, AMOT, CNTNAP2, TMEM9, RABEP1, CLSTN2, MAGEE1, AMOTL1, EEF1A1, MIS12, TRIB2, GARIN5A, VAMP7, TSG101, STX8, OLFM1, CNPY4, PPP1R16B, SH3GLB1, LRTM1, WDR19, ARSG, ABCG4, NIPBL, B3GNT2, UHMK1, ROBO3, RGMB, CREB3L2, MRPS6, OTX1, GDF10, VPS26C, ST3GAL6, SLC8A1, SLC25A11, DPH3, NRARP, MOSPD1, SAXO6, SERP2, RAB13, GNS, BACH2, GREB1, ENTPD5, SNX33, VIM, PHF6, HSD17B8, TUG1, PSMD10, COPG2, C1GALT1C1, IGFBP4, LGR5, COL4A2, OTULINL, APP, HHIPL1, PELI1, FOXA2, FAM171B, CMTM3, HOOK3, DPYSL2, TMEM9B, FAHD2A, SEMA5A, RAP1A, HS3ST3A1, TTC28, GPSM2, PIAS1, CBX8, GPR137, FOXL2, RNF121, PLPP6, TDRKH, MUC1, TMEM123, ACCS, LRIG1, RHOU, RNF166, SLC25A22, CDC7, FARP1, YIPF6, BTF3L4, RNF103, E2F5, TBC1D12, YWHAZ, CCDC150, TSLIG3B, TEX261, BRD7, PAX3, RTL5, RGN, VTI1A, GLRA1, TANK, SLC9D1, WASHC3, TCF4, ADAMTS10, SPCS1, ZBTB10, ATG4A, OPHN1, TRPC4AP, HDAC7, PTPRA, DMRTA1, NONO, CCNI, TUT4, ANTXR2, HOXA3, THRB, COPS9, NFATC1, MED31, GREM2, SPATA17, GPRASP2, ARL3, ITGB1BP1, PHC2, MAPK8, INSR, B3GALNT1, VSTM2B, ANKRD44, NEDD8, CREG1, CFL2, TCN2, NUDT7, PAPSS1, THSD4, SIRPA, YAF2, ADGRL2, TM9SF3, CNIH1, PAX7, SOX6, PSD3, TLCD5, MRGPRE, BMP1, PACRG, FABP5, STAMBP, CXADR, ATG12, ZFP2, ISCA2, SEMA3F, PRKRA, MTMR4, MICU1, HS2ST1, TMEM177, SBF2, TOX3, LRRC42, TBC1D9B, MBP, ROPN1L, SIX5, TPBG, SLC30A7, ORMDL3, KLHL9, CHCHD1, PRSS12, EIF5A2, FSTL1, LATS1, HEATR6, UBE2W, PIGN, IP6K2, RSPRY1, ATP6V1G1, ALG5, EGLN1, RAB34, GPC1, RAB2A, SNX1, KLHL1, MXRA7, ARF4, UBE2I, METTL9, TAL2, C1D, PROK1, XKR6, PARP8, RAB36, PLP1, BHLHE22, SERINC1, ELP4, HDAC10, FIGN, SNX25, KLHL29, NSDHL, ADGRB3, UNC5C, PIGW, MID2, DYNC2LI1, PRKG1, ZFAND1, SMOC2, AKAP5, NRDC, GULP1, SAR1B, GALNT13, ZFAND6, MAGED2, SCUBE1, PARD6G, CHSY3, SAV1, RHOJ, IKZF4, BRD9, COPS3, MPPED1, KRIT1, KLHDC10, RNF141, PCDHB3, CACNA1C, GRIA3, SMUG1, DBNDD2, SLC25A30, DDAH2, RNF170, GLI3, CLDN12, FOXK2, P4HA2, HMGN2, TRIP11, RPAIN, JAZF1, MAF, CDON, COL2A1, ARHGAP24, SLC24A3, PCMT1, TMEM141, HMGA2, SORBS2, AKT3, TBC1D16, PREX1, MED22, MOCS2, ST8SIA4, IKBKB, NSMF, ACSL3, TMEM168, SCRN2, B3GLCT, OPA1, MYO5B, PTP4A1, ZMYND11, TSC1, TCAF1, SIRT2, SGCE, GPM6B, DPYSL5, ITFG1, FBXO45, SPOCK3, SLC22A15, ZFP90, PTPDC1, ST3GAL5, PLSCR3, SNX6, VAMP4, KLHDC8B, RLN1, DICER1, MEGF6, GPM6A, IFNAR2, DYNC1LI2, GGH, NDFIP2, GAMT, FAT3, EDNRA, LPAR3, GRIK4, ITGB8, EPS15L1, SLC44A5, SLC25A24, GALNT2, FSIP1, WSB1, SLIT2, TXNDC12, OVGP1, POLE3, SLC25A21, PARN, TSPAN6, IGFBPL1, FBXO10, CNTLN, SMAD5, STARD7, DZIP1L, FAM171A1, CASP6, NSD2, INTS6L, TNFRSF19, SPOPL, IL1RAP, FRZB, NEDD1, PTP4A2, SPDYA, LRRC45, EID1, NAGA, PTER, COX7A2L, NDUFA9, LIX1L, ITM2C, MEIS3, SOBP, DNAJA4, IGDCC3, ADCYAP1R1, GPR137C, ZBTB41, RNF152, CPSF6, SPAG4, ISCA1, AHCYL1, COASY, MGAT1, LRRC8B, LRRC56, TCEAL1, ESD, TPMT, KCNA6, DPM1, PARP11, THAP12, SOX9, DHX57, TNFAIP8, LCORL, PDLIM7, LHFPL2, TRAFD1, VPS26B, SPTLC2, SLC35E4, NLGN2, UBE2R2, IFT38, DPYSL4, CTSB, ZBTB46, SCOC, BEX2, PCDH8, RGS8, FAM131A, GPR173, STX17, SPIN4, SMARCC2, MPZL1, EMILIN2, DZIP1, VHL, EYA1, TRIM32, ZBTB12, SPG11, SLC25A14, SNX19, ZIC1, LHFPL6, GSK3B, SLC25A51, TMEM117, NAP1L3, EZH2, PBXIP1, DIXDC1, FAT4, AK3, HSBP1, RBBP9, EDIL3, ADGRV1, BTAF1, ALDH3A2, DPY19L4, DRP2, DCK, IFT81, UQCC1, TRO, SAMD8, CD99L2, ARL8B, FAM107B, BNIP3L, KIF26B, CTNS, MYL6, TBCCD1, COL5A1, ST7, SPATA6, FHOD3, NEFL, PJA1, PHACTR4, OAF, GKAP1, GAS1, SLC39A9, PRRG1, CDC16, LRRC49, GLG1, CCND2, RGL1, ARVCF, N4BP2, SLU7, DBN1, OLFML2B, BIVM, MEIS2, SLC25A2, CTDSP2, REEP1, PRDX4, SHISA4, SYT1, SLC2A4, THAP2, HMGB3, PLXNA3, COLEC12, SMO, NR4A2, SMAD3, SLC67A2, CDC123, SMPD1, ARL2BP, USP3, MORN4, HOXA5, NF1, JPT1, PIK3R5, GMDS, PRSS23, AP3M2, CD24, LHX1, TAF11, RO60, UNC119B, RGS2, LATS2, DUSP23, LIN7C, ZBTB39, NEU1, TMEM60, YIPF1, IFT25, CLIC1, LIPA, BCL2, CNIH4, UGDH, MLLT1, ASPH, ATG7, MPDZ, SOX21, MTMR6, RSRC1, ICE2, PLCE1, ITPRIP, TUBE1, ANGPTL2, GALNT5, SMARCE1, KLHL27, ISM1, SVBP, EYA2, ANKRD42, NCOA6, SOX17, PTPRS, TRAPPC1, TPM4, NUDT10, KLHL3, TMTC2, KCNC1, ERBB2, RNF215, FRAS1, STAT5B, GPS2, KLHL5, PPP1R12B, ZBTB22, SSBP2, SFRP1, DAGLB, CDH6, IGF1R, INVS, SLC2A10, HOXA2, CCNJL, HSPA13, GDPD1, SF3B1, PIGC, VAX1, EPM2AIP1, TMEM138, SAMD14, MMP16, PAM, DTNBP1, RAB9B, NKAIN3, FSTL5, RHOBTB3, YOD1, PCDH19, MYO5A, GALNT16, PTPRD, PLEKHA6, DMRTA2, DYNC2I1, MYCBPAP, SLC17A5, GYG1, MSRB3, TK2, GRIA4, ZFAND5, APC2, ATN1, TESK1, RBMS3, HNRNPR, SPA17, ASNSD1, VPS37D, FBXL7, RIPOR1, ATP6V0E2, HMG20A, GNB1, TRAM1L1, RAB2B, ARNT2, NCOA2, LINGO1, ACTR1A, ANKRD46, HOXB2, ARL4C, ADCY8, UNC13B, PHF20L1, FAM120B, AMER2, CADPS2, UQCRH, FRAT1, RANBP6, ASIC2, CAMK1G, EMC8, STX2, EDA, BICC1, TCHP, LPIN2, FUNDC2, HSPA12A, RXRA, PPP2R2B, CRK, HDAC11, ERBIN, SEC22C, LMO1, ZFP30, NBEA, TMUB1, HS6ST2, KIF1B, EFCAB7, SCP2, CNTRL, NEFM, PCMTD2, RBMX, NME2, SARAF, DPM3, RCN2, FADS1, MFAP2, FZD9, ARHGAP29, SMPD2, TTLL7, TIMM22, LRRC46, SLC4A2, PHACTR2, MYH10, CDH2, TTLL11, EVI5L, MAEA, MAN2A2, JAK2, CPAP, SLC22A17, GDF11, COL4A6, NTNG1, NUDT16, TXNDC15, HGSNAT, CIBAR1, ZNF260, PCDHB7, KCNAB2, PKDCC, TXNDC16, GMFB, NMRAL1, SMAD1, POU3F2, SNX32, ADAMTS6, PCDHB8, FNDC4, PDCL, TNFRSF1A, SELENON, NUAK2, HIVEP1, SUSD4, G6PC3, TTBK2, COL12A1, UBASH3B, TDRD7, GAL3ST4, DOCK4, SRP9, WNT5B, PLEKHO1, GPSM1, CASP2, GOLM1, MED1, SCD5, ME3, RAB43, RHOBTB1, GRIK5, GRAMD4, KIF4A, MAP2K5, SERINC2, EXTL2, SEMA5B, MDH1, BNIP2, FAM174A, SERF1A, MYLK, SCG3, CASKIN1, PODXL2, CFLAR, ASB3, DCUN1D2, GSPT1, HEPH, TTC8, PKN1, DNTTIP1, LRRC8C, ARID3A, KCNQ2, MCOLN3, PPM1E, EIF4E1B, LYSMD4, MVB12B, PCDH7, FZD3, TMEM176A, LOXL2, SENP7, WIPF1, HES5, FEZ2, FAM184A, FBXO3, SNRPD1, CPD, SC5D, EPHB2, IFT57, ZMIZ1, ZEB1, TCTN3, MGST1, GPLD1, LANCL1, SLC2A12, RPS15, TNNC1, CMTM8, EVL, RAI2, PAK1IP1, AVL9, LRP12, ZMYM4, RNF144B, TSPAN13, CFAP20, RBBP8, ST7L, ACP2, RPGR, CARTPT, VAMP3, PLEKHM2, WDR54, MPP3, DENND1A, EIF1B, SOX11, SSH2, PROX2, SLC30A4, TSPAN18, DCX, TRIM68, STOM, MMD, KIF3C, RHPN1, SNCAIP, TMEM14A, RPL27A, PHLDB1, TTC9, CERCAM, CCNJ, CADM1, FBXW11, MTERF2, POLN, MTCP1, IER3IP1, NSG1, LETMD1, ETS1, ZMAT1, SLC39A13, LSAMP, PIH1D2, UBLCP1, TMEM14C, APLNR, PIGY, ERLIN2, ABAT, NAT8, SIAH1, ZNRF3, CYLD, KIF6, GDPD2, CMKLR1, EDNRB, MAP3K14, SLC45A3, RFC3, FBN2, CALCRL, ADGRA3, SLC39A6, SNAP25, RAB40B, CRABP2, MAPKAPK2, UQCRC2, ITIH5, SETBP1, CALM2, ATOH8, POU6F2, OLFML3, PIGP, COQ2, LUZP2, PRDM6, LARGE1, AMIGO2, PCDHB5, PACC1, ZIK1, HEXD, CADPS, RAB28, PNRC2, LY6H, RNF43, MDGA1, CNOT7, CAPN2, GDPD5, PEX2, UNC50, E2F6, SH3BGRL, NFXL1, ANKRD13B, DNAI4, AXIN2, EFNA5, ZSCAN21, MAMDC4, MARCKSL1, SP8, ZBTB5, SDC2, ABHD8, PARVA, SFI1, VIT, CD47, NNAT, MSMO1, SLITRK6, TBKBP1, PTX3, DEXI, FKTN, ANP32A, MAP3K11, STK3, RALA, CHODL, GNAO1, SPARCL1, CSTF2T, HSPA12B, ZFP41, EPB41, WDR13, SERPINH1, AKAP9, MECP2, MEX3B, FOXD1, APCDD1, BLOC1S5, MLLT3, CENPK, DNASE1L2, UBE2J1, ORMDL1, SLC38A9, PCYOX1, PPM1L, SLC27A4, PHPT1, TIA1, PAQR4, HACD3, NAP1L4, KCTD1, NSUN6, USP47, DOCK7, ING4, NADSYN1, PANX1, DNAJB4, PREPL, CADM4, NLK, TM2D2, DYNLT3, VASH2, SCG2, PPP1R3C, NELFCD, NEDD9, ZDHHC17, IRX1, ACAA2, CXXC4, ANO10, OTUD7B, LRRC4B, YWHAE, PRKD1, CERK, COL27A1, HSDL2, SMURF2, STX12, MICU2, CEP350, FAM135A, SFT2D3, ZNF496, HDAC2, SLC37A4, GPAT4, UBXN4, SLC35G2, H1-0, IL18, AMZ2, DMPK, PJA2, DAP, CPNE2, MARK1, GPHN, ELOVL5, TNKS, PPP3CC, SCUBE2, RSPO3, ELOVL2, BMP7, PLAGL2, CUEDC1, DNAAF19, RCAN1, UBE2E2, TBC1D14, DYNC2H1, OBI1, CAPN6, LONRF2, SLC22A5, SRP14, NGLY1, TMED3, DLG3, NUAK1, ZXDB, PRICKLE2, STX1B, APEH, AGBL3, NUDT2, RDH5, RPRM, TBC1D19, ZFAND4, FEZ1, RWDD4, PBX4, CPE, ZMYND10, ULK2, SYTL4, MMGT1, TUSC3, ITGB3BP, SCG5, LLGL1, KCTD12, UBAC2, AKAP6, LMO3, ANKRD23, DHFR, ANGPT1, UHRF2, ATP1A2, KATNAL2, HSD17B7, MBD5, LHFPL1, SMARCA2, BIN1, CSNK1E, NENF, IGF2R, CDC25C, HYAL2, ALDH1A2, FLRT3, ST8SIA2, LRRC20, STK32B, BARHL2, ROBO2, TTC39C, ADD2, TMEM237, GZF1, PRKAG2, ACVR2A, TDRD3, NSD3, LRP3, WNK4, GGNBP2, GNPTG, TMEM167B, FZD10, GFPT1, HDDC3, PLOD2, CHST2, ABCA3, NT5M, FUT8, BBS7, SDF2, DPYD, LSP1, NUCB2, TRAPPC3, AGAP3, FBXL16, NKD1, CFAP184, CDK4, CITED1, GOLGA7, PGRMC1, LBH, RING1, CCDC73, MOAP1, ILDR2, HSD17B4, CROT, IGFBP5, CYB561D1, LRRC23, PIK3R3, ANK1, BCL7A, IL10RB, PDE8B, TNRC6A, MEF2C, STARD6, TMEM47, LOXL3, COP1, TBPL1, CHD2, MITF, RNF11, TMEM80, IRX2, SNX24, DNAJC1, MAPRE1, PRRX1, GALNT7, ZFYVE9, FAM78B, DNAJC10, PWWP3B, EML1, DISP1, BMP6, TERF2IP, CSNK1G3, KIDINS220, H1-10, HNRNPK, LINGO4, RWDD3, AQP4, PGM2L1, PSMA1, YWHAB, GLT8D1, MXD4, ANO1, MAGED1, NKAP, HMGB1, CCDC57, ZC3HAV1L, PLXNA2, PAFAH1B2, MRPS21, MC3R, SAR1A, FLRT1, LIMCH1, ANTKMT, RILPL2, ELK4, VAMP5, EFR3B, TRAF3, SPARC, CBLN1, DBI, EXT2, PANK4, PCDHB12, HOXA4, DENND2A, CSNK2A2, SELENOM, PLCL2, RCBTB2, NAT9, MEST, STXBP4, ANKFY1, ECHDC1, DACH2, TPPP, ZCCHC18, ZHX2, SLC26A11, CCDC32, GSTO2, BET1, PSD2, COL23A1, ATP5PD, TIMP2, GCKR, ENTPD7, NALF2, ARSK, NAXD, GNG12, EMX2, TGFB1I1, ZBTB4, GNAI3, STRIP1, FBXL17, NECTIN3, TMEM121B, SOS2, ZEB2, SLC38A10, AGO4, MED12, RSPO2, IFT80, IFT22, TSPAN3, NEO1, MAP3K3, LEMD2, CCND1, SPSB4, CALD1, OCRL, WHRN, NDEL1, FOXC1, MAML3, CARMIL3, ANKS6, DCBLD2, RETREG2, BCL2L2, KRT10, LIMD1, ERCC4, SOWAHC, PCDHB6, CLASP1, SLC25A23, MATN2, TMEM218, ADD3, CACNA2D3, LCMT1, FGFBP3, P3H3, MEIS1, VAX2, XPR1, NICN1, SH3PXD2B, SGSH, ADAMTS12, PAK5, CALU, ZC4H2, RBL1, RBM39, ZFP36L1, KBTBD4, CFAP36, ARMC9, MDGA2, LEMD1, CHST11, HEPACAM2, PXYLP1, RPS6KA3, KCNA1, VASH1, DCHS1, ADGRL3, CERS6, UBE2E3, GOLGA1, USP29, PRTG, COL11A1, HIGD1A, SDCCAG8, CHRNA4, KCTD7, CRABP1, BOC, ZMAT3, NSMAF, PTPN9, TMEM53, TSHZ1, NUTF2, DENND5A, SAMD12, FAM20B, TMEM175, B9D2, LZTR1, STOX2, SLC35A1, SEC61A2, PTPN1, B4GALT4, SHD, FUNDC1, TMEM164, XPC, TIRAP, RFX4, POPDC1, KIF3A, ENOX2, RAB11FIP3, EFNB1, SGPP1, HOXA1, GOLIM4, NAT2, TWSG1, PURG, SVEP1, ANKRD16, PPT1, EFNB3, PDCD4, SENP8, NAGLU, IFT74, BRSK2, HACL2, KIRREL3, RFLNB, PRNP, RGS12, PKIA, NRXN3, NSMCE2, TMUB2, PRKCE, AGO1, DENND4A, WAC, RASL10B, FEZF1, MASP1, GNB5, NDUFA1, RAP2A, GLRB, DBNDD1, STARD3, HIP1, GPC2, GNAS, SS18L1, FYN, GNB4, PTH1R, MAST4, VPS8, TOP2B, MTPN, THAP3, TUBGCP3, SCN8A, RUFY1, ADCY6, SBSN, DCTN4, EXOC7, MTARC2, PYGO1, ROMO1, ST18, SLC35C1, SPATA1, VRK2, LRFN3, PRKAR1A, ZFYVE19, LGALS7, ATXN7L1, SH3RF1, B4GALT7, PAQR8, COPZ2, GPR137B, PRPF40A, ETFDH, ANKHD1, MAML2, PTGR3, PHOX2B, AFTPH, TXNDC5, MKRN3, IKZF2, CLEC2L, ATP11C, BCL7C, RTKN, GRINA, DPP8, LAMP2, BLOC1S6, NRIP1, CTNNBIP1, RECQL, UBE2E1, CPQ, INPP5E, ADCK2, SDCBP, CGRRF1, PGLS, AIF1L, GPRC5B, KCNA5, RCN1, OXT, SYNE2, ELMOD2, CLDN10, GNG5, SRGAP3, NTRK3, GDE1, PHF14, GINS1, TTC23, STX18, NUDT11, SLITRK1, EPHA7, WNT8B, FSCN3, NME5, BOLA3, LRP4, JAM3, PRKD3, RHOQ, MSL1, LMF1, HNRNPA1, MR1, FXYD1, GLO1, NOTCH3, PRKCA, ZMYM2, STRADB, LRCH3, ARMCX2, CYTH1, PIGX, BAP1, CORIN, HSDL1, SHF, IPO9, IRF2, SSH1, NPHP1, KCNQ4, GALNT18, APH1B, CHD3, DNAAF5, PCNP, CBLB, KRTAP9-1, CCDC34, PCDH18, ZC3H14, RASA3, RNF130, TMED4, ZNF318, SPEG, DCUN1D1, FEZF2, NCK2, HNRNPH1, GSTCD, IFNGR2, FBF1, NRG1, OSBPL6, WNT1, GDAP1, RNFT2, MACROH2A2, UBE2L6, USP25, GRIP1, FAM171A2, DSTYK, MFAP3, GRIA2, DKK1, STK36, LHX5, CREB1, NPC2, NXPE4, SAT2, TMEM33, DGCR6, KLHL32, ARFIP1, ATXN1, PFKFB4, FARP2, SSR3, KCNMB4, SMPD3, SNX4, AP1M1, PCBP4, RTL4, RAB6B, NEBL, HPCAL1, TCF12, RAB8B, SSBP1, GNG7, SCCPDH, H2AZ2, PEG3, TENM2, FBXL2, SOX5, DMRT2, PSMB6, DUSP22, HP1BP3, BEND6, TSPAN12, TGFBRAP1, GPR153, MYCL, CTBP1, UBTD2, ACP1, CAMK2D, SCAMP1, PPIL6, CASD1, PSMC3IP, POFUT3, RUFY3, CDC50A, MCFD2, RTN3, SLC39A11, EMID1, RFESD, CCNY, GATC, SOX10, LRP1, HIPK2, NEGR1, TMEM127, WDR90, FKBP14, ARHGEF10, ELAVL1, OPN3, BTBD1, TMEM67, NKIRAS2, ADGRG6, HEG1, KCTD2, NPHP4, P3H2, CETN2, TMTC4, FAM181B, GPC3, FLII, UBE2D3, ANAPC4, SESN1, NDN, IGF2BP2, CRB2, EMC2, PBX2, VEZF1, GPX8, SFMBT1, SRR, DUSP18, ADARB1, NHLRC2, CYP39A1, SYNPR, SLC4A9, MAPRE3, INPP5F, OSBPL5, INSIG2, AOC2, ELMO2, CIB2, TBC1D5, STX6, RASAL2, CEP170, WNT6, SGSM1, SLC25A53, PCDHB2, KCNH2, DDX5, DHDDS, POSTN, IGF2BP3, BMPR1A, PTBP2, RPL22, TMEM129, CCDC50, BACE1, FAM168B, ABHD13, RFX5, PCDH17, CNTN1, SDC1, CCDC88A, UNC119, NOS1AP, GABARAP, FGFR1OP2, BBS12, EXTL3, B2M, TSC22D3, LRRC36, LMBRD1, TMEM18, CREB3, PARD3B, MTTP, WWTR1, STARD9, DECR1, MORN1, RFK, CDR2L, HYCC1, CUTC, GNAQ, SCN2A, ADAM9, SEC11A, STRA6, PFN2, ASCL1, MCF2L, SNTG2, CSNK1D, MAB21L2, TUBGCP2, PTN, HYI, NAT14, CELSR1, MAML1, PLPP4, YPEL1, H2BC21, SLF2, FAM20C, SLC25A46, TCF19, TMED2, POP4, LYRM4, MIER3, IQCB1, THOC7, CNIH3, WNT9B, ZKSCAN3, GLB1L2, EPS15, ZHX1, NDUFB3, SERP1, NR2F2, MRPL58, BCHE, VDAC3, PLXND1, DOCK10, FBXW8, SNRNP35, GFOD2, FAM114A1, ZFAND3
